Gene lists read by software from the paper's tables and supplementary files (Rummagene). Names were converted to human gene symbols, whatever the organism studied; row order is not kept.

Genes (6): PDK1 MSLN MAP3K5 ZNF622 PPP1R8 TP53
Column: ijms-14-21551.nxml--Protein
Caption: hematopoiesis, embryonic development, and oncogenesis [12,13,36,40,49,50]. Proteins that interact with MELK are listed in **Table 2**  Proteins that interact with MELKZPR9NIPP1Cdc25BPDK1P53Smad proteins (Smad2, -3, -4, and -7)ASK1Bcl-GMPFMAPK

Paper: PMC3856021
